Source: Rummagene, which extracts columns of genes from supplementary tables. Genes are given as human symbols even where the study used another organism, and not in the table's order.

Genes (10): EHMT1 HDAC11 HDAC3 HDAC9 KDM1A KDM6A KDM6B SIRT1 SIRT3 SIRT6
Column: v1.xml-Table_1-Histone_modification

Paper: PMC8594062
